Source: Rummagene, which extracts columns of genes from supplementary tables. Genes are given as human symbols even where the study used another organism, and not in the table's order.

Genes (20): TGFB1I1, PARVG, RHOF, MAPKAPK2, KIAA1614, PTPRN2, ROBO3, NXPH4, AMOTL1, XKR5, VPS53, STX2, CAMTA1, SDR42E1, BCL11A, PIP5K1C, DNER, FBXL18, CD34, LMX1A
Column: 12958_2021_Article_785.nxml--Gene_Name
Caption: The study further analyzed 43 genes (Table **1**)  Genes of significant differences in the degree of methylation between ectopic pregnancy group and intrauterine pregnancy groupEMP3PIP5K1CIL18RAPPAPLNF2RL1SARM1UMODL1BCL11AZNF823HHIPL1HOXD13MIATKIAA1614ADAMTS14FAIM3ANO1PTPRN2CAND2TSTD1

Genes (18): IL18RAP, EMP3, ADAMTS14, PIP5K1C, HHIPL1, KIAA1614, ZNF823, ANO1, F2RL1, HOXD13, UMODL1, CAND2, BCL11A, SARM1, PTPRN2, PAPLN, TSTD1, FCMR
Column: 12958_2021_Article_785.nxml--Gene_Name_1

Paper: PMC8252306
